Paper: PMC7394255
Gene lists read by software from the paper's tables and supplementary files (Rummagene). Names were converted to human gene symbols, whatever the organism studied; row order is not kept.

Column: bm-30-3-030502.nxml--Biomarkers
Caption: They can be measured in the blood, vitreous, retina, AH, and recently in tears (**Table 1**)  Potential systemic and ocular biomarkers for diabetic retinopathyCRPTNF-αIL-1βIL-6IL-8IL-12VEGFPEDFPGFICAM-1VCAM-1E-selectinIGF-1TGF-βbFGFHGFCTGFRBP4CXCL10MCP-1CCL5CRP – C-reactive protein. TNF-α – Tumour necrosis factor- alpha. IL-1β – Interleukin-1-beta. IL-6 – Interleukin-6. IL-8 – Interleukin-8. IL-12 – Interleukin-12. VEGF –Vascular endothelial growth factor. PEDF – Pigment epithelium-derived factor. PGF – Placental growth factor. ICAM-1 – Intracellular adhesion molecule-1. VCAM-1 –Vascular cell adhesion molecule-1. IGF-1 – Insulin-like growth factor-1. TGF-β –Transforming growth factor beta. bFGF – Basic fibroblast growth factor. HGF –Hepatocyte growth factor. CTGF – Connective tissue growth factor. RBP4 – Retinol-binding protein 4. CXCL10 – chemokine-10. MCP-1 – Monocyte chemotactic protein-1. CCL5 – Chemokine ligand 5.
Genes (13): VEGFA, CXCL10, CCL5, SELE, CRP, IL6, SERPINF1, ICAM1, CCN2, HGF, CCL2, PGF, RBP4
